Gene lists read by software from the paper's tables and supplementary files (Rummagene). Names were converted to human gene symbols, whatever the organism studied; row order is not kept.

Genes (1879): TST, SLC25A28, KIF2C, USP32, ADIPOR1, TRIM62, SLC1A5, REEP5, KLHDC8B, CCL4, SMARCD2, VIL1, NICN1, PVALB, NOX5, LMNA, HLA-F, TFDP2, STAG3, AAAS, APOBEC3G, ABCC4, FAM178B, KDM1B, RMND5B, UCHL3, ASB10, MFAP3, RPS12, NDUFC1, KCMF1, ANKIB1, USP6, MRPL54, C2CD3, TARBP2, DDX21, LENG1, SAXO6, CASP2, SLC17A4, FARP1, PRRC2C, YWHAH, TBC1D2, AOAH, PAQR4, MPP1, PIK3C2B, HBD, APOBEC3A, MEF2B, ZNF24, CSNK1G3, EHMT2, PHF19, ASRGL1, CEBPG, CCL24, ITGA8, COX7A2, VNN2, RPS27A, HOXC4, IRAG2, ARFGAP2, ITPR3, SKP1, ZNF107, TCF7, IHO1, HADHA, VSIG4, XDH, ABCD3, ARID4A, PILRA, ZDHHC7, ZNF783, WIPF3, RGL1, C11orf71, DCP2, EGFR, HDIP1, MPST, PAPSS2, CEP170, MYOZ2, ALKBH8, MIGA2, CPA3, SF3B3, AMT, EMC8, COQ10B, TNNT2, AVPR1A, AGPAT1, ENKUR, CDS2, RNF125, VDR, SMARCAL1, SND1, GNA11, MEMO1, NADK2, SMIM15, NRBF2, KY, ARF5, NUP133, ALOX12, TRNAU1AP, ENTR1, PKD2L1, CMIP, ZCRB1, PTBP1, ETV4, DBI, JRK, FADS1, RWDD2A, CPEB3, ENAM, PUF60, CD3D, LPAR1, H2AC13, CPD, SMPDL3A, TMEM38A, RASSF4, NIP7, CLK4, CSPG5, IGF1, SH3KBP1, NDUFAF8, SPOCK2, GTF2B, ZFAND3, MZT2A, ARV1, GMEB1, AGER, MYBL2, ZDHHC17, PTCD1, SRP54, GLIPR1, ZMPSTE24, HMBS, CDSN, MICB, NR1H2, IL15, TPI1, HADHB, STIM2, RNASEK, OTX1, AKAP11, KIF13B, LANCL1, AP4S1, MECP2, MRPS10, RPUSD2, SNW1, CXXC1, PLK3, ORC6, CD40, ITGAV, CDK5RAP1, NAA50, IDH3A, LARP4, COQ9, SLAMF9, NAPSA, FANCD2OS, STYX, HERC1, UPK3A, FBXW2, PABIR2, TRMT61A, PRCP, SRSF7, IDUA, SFXN2, DUSP6, CTNND1, STON2, SLC29A2, GAR1, IPO8, ZNF322, UBXN11, ANKDD1A, USP3, MYNN, ZNF213, FOXJ2, BRMS1, TRMT10B, MYOC, ZNF397, SPTY2D1, PDAP1, CD8A, TRIM38, H4C12, TSACC, COMMD6, TMEM39A, CDYL2, CHST14, SAR1B, ZNF274, ZNF276, OR1I1, CPED1, S100A8, PON2, BAG6, TRPM7, EFEMP2, PRR14L, PELI3, CTU2, MBD2, NUMBL, KCNB2, LIMD1, IL11RA, MPP7, NDUFS3, TNFRSF14, MADD, EXTL3, SLC38A2, SLC17A1, HBG2, RERE, PMF1, NDFIP1, SEMA6B, DYRK4, SLC1A3, ZNF91, MOSPD2, MAP2K1, NUBP2, ORC4, VTI1B, TXNDC5, FCHO1, SKIC2, ENO1, EXOC5, SEL1L, RTBDN, GART, IDE, MTAP, GUCA1A, NDUFAF2, SOX12, ERCC3, P4HTM, RPL4, CPA2, HP1BP3, ATP8A1, PUS1, SMOX, APOOL, HIC2, TRMT2A, ARHGAP1, RAB28, NUCB1, IBSP, SRI, PLXNC1, IPO5, FRS2, DENND3, CSNK2B, GBGT1, BAZ1A, NSFL1C, RHD, RHPN1, DECR2, CDC40, PRR13, ZNF408, CZIB, CD300LF, SULT1A1, PPHLN1, CYSLTR1, ESYT2, CYRIB, PAGR1, CNOT6L, PSMB4, LTB4R2, LRFN4, VPS11, PTPRC, ITGB4, POLR3A, SMG6, LYAR, UGT1A6, ATP1B3, ATG4A, KAT6B, CCKAR, RNF25, WBP1, UIMC1, TTC39C, CLCF1, AKR1A1, ACAA2, MARK3, RNASEL, AP2A1, PPT2, MRPL13, MACROD1, LYVE1, TG, WFIKKN2, FYN, DCN, SLC24A4, WHAMM, S1PR3, SIGLEC15, SPATA2L, SIPA1L1, AMBRA1, GPS2, CITED2, OSGEPL1, PXMP4, VAMP4, UQCC1, TSPAN2, SIK2, MAP3K20, SLBP, INIP, GLB1L, FURIN, ZMYM2, GPSM3, MRPS12, CLDN19, PSG3, GPR65, MAD1L1, SYNJ2BP, PNPLA6, CTSK, CYB5R4, TIMM17A, PHB1, CCAR2, DUSP7, FAM120A, RPS6KA5, WNT4, CDKN2D, NFKBIA, MTIF2, TRIM41, HEXB, ABCA4, DDX50, VAT1L, TTBK1, TXLNG, FCER2, CYP51A1, ACAT1, TERF1, RUFY2, ARR3, TUFM, ITGA7, MLH3, ESPL1, FAM3C, RBM17, TCTA, ABCB7, FAM199X, POMT1, DENND1C, NAA10, ACAP2, DHRS1, ARHGEF28, SLC25A40, KMT2E, CALU, BCS1L, GALC, PROK2, PICALM, ISCU, DENND2C, EEA1, HNRNPM, PRR4, PGK1, SMYD2, SERPINB8, GDF5, MUC6, RAB11FIP2, DENND4C, PPIG, CDC50A, KCNIP3, RAB32, CHST5, PLEKHF2, LTB4R, NDUFAF4, KDM2B, EXT1, PCGF1, DR1, LTB, CSTPP1, PMPCA, OXER1, PRDX1, TGFBI, TMED5, CRISPLD2, RPL19, UGT1A4, TPPP, CAPN12, ANO9, KLK1, RNPEP, ULK1, ARHGAP4, TNFSF13B, UTP14A, TNFRSF10C, RTN4, KDM6A, UQCRB, PGGHG, CHST13, BTN3A2, BBX, SLC39A13, ILF3, LMNB1, CNOT9, PDE12, ABCB10, ABL1, PRH1, PPP1R16B, FDX1, CYP3A7, SNX6, MRPL1, C11orf58, TEX13A, HLA-DOA, EIF1AD, PEX2, BTAF1, DCAKD, ARHGEF18, YDJC, MDN1, ZNF467, DVL3, NDUFV2, LPIN1, GET1, MMP15, ELOVL7, HTRA1, ZNF600, TAS1R1, AP2A2, CEBPE, PTGER3, NOL10, PAFAH1B2, USP5, GBX1, RCC1, MBTD1, NMRK2, NELL2, CNPY3, CYRIA, RAMP1, RHBDD1, CCDC136, NDRG4, USF3, IL2RB, CCDC91, BOK, CCHCR1, SERGEF, DOK4, TRMT6, PSMA1, REEP3, ASXL2, GLRA2, KRT9, NSF, CNN1, GZMB, LONRF1, NFKBIL1, FBLN2, COX6B1, BTN3A1, GINS2, REV3L, TULP4, SNAPC5, LGALSL, ETS1, SERP2, IRAK1, NTPCR, MAPK10, PRRT1, NMD3, METTL16, CD9, GLRX2, BRD3, NLRC4, SHANK3, DNAH3, NAV2, LOXL3, FETUB, MAP1S, MEGF11, MACF1, WLS, OPRL1, PEPD, NOP2, DHFR, QPRT, YEATS2, HMGN4, RETSAT, ZDHHC5, LYSMD2, ZNF354A, LYRM2, TSC22D3, TACC1, CAPNS1, ARCN1, GNB3, DND1, TNFAIP3, EAPP, ZNF554, IGSF9, ACO1, NDUFV3, PLEKHB2, SLC25A17, ABCC10, CEP170B, DLGAP1, HNRNPK, PKDCC, ADI1, NCAPD2, DCAF13, ASIC1, RBM12B, SF3A1, TNF, COA8, SCRN1, GORASP2, CRTC1, PKD1L2, FANCC, ANKRD11, L1CAM, SH2D5, NBR1, ZFYVE21, KCTD20, ALKBH1, DTNBP1, EFTUD2, EWSR1, RHAG, NETO2, ILDR1, FOXO3, MYBPC3, QDPR, UCK2, CRNN, HCN1, PAAF1, CELF1, SLC9A8, FHL3, OTUD6B, RIPK3, SRL, MYO1F, BLOC1S5, ADD2, FMN2, ITFG1, SLC44A2, DDX55, COL27A1, SH2D3C, EML2, TBPL1, USP8, POLR2I, DCAF7, ELP3, TEP1, CCT3, KLHL1, BUD31, RIN3, DNMBP, ZNF821, NMT1, CYB5R1, ALDH3B1, FSTL3, VWA8, POLE, CRLS1, MNX1, TBCB, DIS3L, KLHDC3, ABT1, ANKRD13D, TRIM35, ARHGAP10, TAP2, GGCT, ZC3H12D, PGM1, DQX1, CCDC47, TOPBP1, HLA-C, DOCK1, CCDC51, CKAP5, TBC1D10C, RRAGD, DHX57, DIRAS1, FITM2, GDPD2, CRYGD, HYOU1, TRIM13, TRAPPC14, AGT, SIRAL2, RUNDC1, CAMK2B, IFT57, CEP85L, SMPD2, MSL3, LPCAT2, PIGC, VARS1, SHE, HINT1, LRP8, POLQ, C6orf15, S100Z, ARHGAP44, PEX11G, HTR4, ATXN7, HNRNPL, HCLS1, BID, CCDC32, ASPRV1, FBXW7, MDM4, DENND11, JAK1, NCKIPSD, G6PC3, CALCRL, WDSUB1, TJP3, FSCN3, CECR2, TRIM33, TGFB1, CDK5RAP2, TOM1, SUDS3, CCDC124, FMN1, PSORS1C2, TMEM252, ANTXR2, MRFAP1L1, CCAR1, PTCH2, ENTPD6, NDUFA7, SERPINB2, CNIH4, ZFP57, PLG, RDH11, BHLHE40, MYLK3, TRAF3, DDX42, GFM2, TMPRSS5, SDCBP2, CCDC186, MEX3C, STK24, TMX2, STK16, NBEAL2, XXYLT1, SCARB1, ZNF346, ADAMTS18, WDR54, SLC25A14, CDC123, DLX4, MAFF, WSB2, BBS1, PPIB, CLP1, TMEM91, GGT5, EXOC4, PPP6R3, ACVRL1, RETN, HMGXB4, AMPD3, AUP1, PLPP5, BLTP3B, ORMDL1, PPP4R1, IL17RB, MYDGF, GTF2A1, DOT1L, NDUFA2, BRAT1, ADIG, RENBP, ANP32B, ARHGEF6, SLC44A1, FASTKD1, SPRR4, PPP2R3C, SLC46A2, BTN2A1, COL6A1, SSR3, C9orf78, FXR1, RAD9A, PAK4, ATM, BAG4, RCN1, MICU2, PF4V1, CAV3, PSKH2, PMS1, FCGBP, BRME1, CUL7, ACSL5, RRP12, EXOSC3, FARP2, ERCC6, CD302, PRPF40A, POLR3D, NDUFA11, VAMP1, GDE1, FUBP3, PLA2G6, ORAI1, LMNTD1, DCTN2, TAF6, KIAA0513, TOMM40L, HCFC1, ALKBH7, SERINC1, ZNF76, GOSR1, IRF5, MCM5, FKBP1A, DDAH2, METTL5, HAPSTR1, AQP2, TSGA10IP, ZNF217, MAP1LC3A, CHRNA4, CD4, PSMC6, RIN1, TPM2, COQ7, NSA2, PPP2R2D, AKAP9, CPSF2, TCTN2, PTPN2, BRK1, MAGOH, SSBP2, FASTKD5, COLGALT1, P3H1, MYCBP2, ADGRF1, CACNA2D3, WDR70, PPP2R5D, ZCWPW2, CNPY4, COX4I1, POMP, PRAM1, RANBP2, SERPINA1, SMS, DDI2, KMT2A, CDH24, FADS2, IFI35, LMBRD1, ELF2, ACTR8, SCTR, NDUFB6, ZDHHC6, GARIN1B, DNAH10, BCORL1, GCC1, RPA1, PPME1, NFATC4, FKBP11, BMP8A, KCNA5, F2, PDE3B, CDKN1B, ZNF385D, PTPRJ, HBB, STN1, RPS4X, DUSP10, HLA-DRA, PCED1A, MMP17, MOSPD3, SMAD7, SNX18, THEM4, ESS2, LRRC71, APAF1, SLC61A1, RPAP1, PRORP, ATXN7L1, SMYD4, SEC14L2, CRELD1, FOXK2, RUFY1, ZNF683, ADCY6, SLC25A36, DGLUCY, PEAR1, SEC23B, TMEM181, PIN4, CNEP1R1, PPP1CA, MFAP1, MTERF3, PRMT8, LSM1, ZNF436, ZSCAN29, PCSK7, SON, ZNF696, SIL1, QNG1, TMEM139, TMEM40, ATP5MC2, PVRIG, MOB3B, CPNE8, UBE4A, KHDRBS1, EPG5, CCDC60, SS18L2, RBM41, CRTAC1, ASCL2, MMP9, SIGLEC9, COX16, CRLF3, BICRAL, EPSTI1, PRKCD, HSPE1, MRPL10, FBXO7, DOCK10, TRIM52, TDRD7, RBCK1, VPS54, H2BC5, TBC1D20, MBD1, HOXA3, FADS3, UPRT, ZNF791, SLC45A2, TLR10, SH2B1, CYP2C9, GPANK1, INPP5E, TANGO2, RRN3, MARK2, ADAM22, EDRF1, TMUB2, CLIP3, ZNF134, WDFY1, RNF213, RASL10A, CDH6, MED6, PSMB8, GNG2, CHSY1, IPO9, CCT2, FKRP, MGRN1, ATN1, TKT, DCUN1D5, ANXA3, EBF4, PRELID3B, JAG2, TSC22D1, GMPR, LCN10, RBM7, ZNF529, CD164, NDUFA13, TNFAIP2, TBC1D10A, RNF114, KRT17, B4GALT7, LTV1, TMEM254, CBX7, RPRD1B, RNF145, HMGCS2, SPIRE2, NDUFS7, MCAM, MYO5A, JMJD1C, NCOR2, H2BC12, DDIT3, TCF19, ATP5MF, EIF2B1, TEFM, PHAX, KCNK10, IL2RA, B3GAT1, PLEKHM2, GALNT1, IL6R, FBXO38, APPBP2, ARFRP1, USP19, PHKB, ICAM3, EIF2B2, MUTYH, CRACDL, UBE2E3, APC, ADH5, COPS9, GALNT11, CHPF, PDXDC1, C1orf50, HLA-DPB1, AP3D1, CYP2C19, LCORL, GPAT4, LIN7C, CWC25, UBAP2L, TAF12, C16orf54, CD44, RHBDL3, ACTN4, TRDMT1, PTTG1IP, TMEM198, IFTAP, ZFAND2B, COL18A1, TMEM71, EVX1, SYT11, MMP24, CDC42, ZNF341, ASAH1, INSIG2, FOSB, ZNF638, ZC3H3, NFATC1, UBLCP1, PLCL2, TRIM31, NIPBL, DNAJB13, GUCA1B, OR5L2, SERPINA10, CDC42EP3, GATA2, ANKRD13A, FOXN3, NFIX, SP1, C6orf47, IGFBP6, RBBP8NL, NECAB3, TTC31, OLAH, CHUK, KARS1, THRAP3, ABI1, NANOS3, NUDT5, CALM1, ZW10, TAP1, ADGRE2, EIF4A2, PLCG1, BRF2, CLK3, BLNK, NFKB1, UBTF, PIP4K2B, TMEM101, MEI1, FLNA, IL17RC, TRIM8, DOP1A, EIF4G3, INHA, BCL2L2, EPC2, ANO1, TPM3, OAZ2, CD151, NADSYN1, MRPL44, RABEPK, MYADM, PPFIBP2, CCR1, CDCA4, ZSCAN25, RAB3IL1, TRIM29, ANKMY2, TRAF3IP2, SNPH, ASIC4, TRAK1, USP33, NLRP12, WSB1, SPRR1A, RBMS1, PLCG2, ZNF655, WDR62, MLH1, RHOH, STRADA, ARAF, INPP5K, RPS28, ZNF562, PCBP2, SORD, ZNF740, PELI1, RTL5, BANF1, HLA-DMB, MAU2, ABRACL, MAP3K2, TCEA2, TRERF1, STOM, RNF5, AP1B1, LGALS9, UTP18, DTNB, MOGS, APH1B, MPEG1, CCDC178, HDAC5, JAGN1, ACIN1, NEK9, TMX1, HK3, PRRC2A, TOR1A, HEMGN, RRP36, CD300LG, SPRR2B, PTGR3, SASH1, KIAA1143, RHBDD3, RAC1, JARID2, DNAJC16, FAHD1, HROB, IER3IP1, H2AC6, HTRA2, CRYBG2, UBE2D3, FBXL12, STK40, BCL2L11, KCNN1, UPF2, COL9A1, FGL2, ARID2, LGALS12, CD2AP, PTOV1, CNTNAP4, CDK8, EDAR, ZRSR2, FCER1G, FAM107A, NEDD8, RND2, QRICH1, LRRC8B, EIF2S2, SUMO4, CTTN, ZBTB40, RALY, CD8B, B4GALT1, FMR1, CD226, KDELR2, RAB3GAP1, ZDHHC8, TMEM42, DTX4, TUBA3D, EMD, PTCRA, ZNRF2, ARL6IP6, SSH3, BTN2A2, ZNF84, LSM4, CSAD, SCD, PSMD10, AP5S1, ZNF500, FCRL5, ZNF83, CBFA2T2, SCARA5, GPR132, POU5F1, MAVS, NYAP1, NKAP, PES1, TMED10, STK17B, MCM4, GNG4, AGPS, ZNF211, APRT, SIPA1, NCOA4, SEC16A, CFAP20, OXSM, CPT2, MYH11, XPR1, MYT1, ELL3, CHDH, TLN1, TMED2, SFSWAP, SERPINB9, PECR, SLC38A9, GALNT3, SRP19, POFUT2, NCOA2, APBB1, MDH1, RIC8B, EID1, MEF2C, PPP2CA, BLOC1S2, NKX3-1, DNAJB11, PANK4, NR3C1, LNPEP, BACC1, ECI1, BNIP3L, STK38L, ZKSCAN5, GATAD2A, OR1F1, CPSF4, RLF, PPOX, RBKS, CPQ, YTHDF2, KDM5B, ITGB7, ZNF263, TROAP, DOHH, CCR3, C1orf21, THG1L, SLC25A20, LAMA3, MOB4, ZSWIM7, ENPP7, SHB, TRIB1, XPA, IRAK4, SART3, RAB12, SSR4, MTM1, HAUS7, DYRK2, STAB2, MED31, ZNF652, NPTN, CD3G, NR1D2, PSMA6, MAP3K14, LAMTOR4, FAM168B, TSR2, RAB8A, FAM13A, SLC18B1, HAMP, NRBP2, PIP4P2, CUL5, CDH22, HOXC5, TMEM50B, SBNO2, RALGAPB, OCEL1, LPAR2, ATG16L2, USP1, MFSD12, SPART, FIG4, AK2, SLC39A1, SNX30, PPP2R1B, GPR183, WWC1, INO80B, STMN3, TAGLN, FUZ, TMEM174, SVBP, SMG5, KRIT1, LMX1B, PNMA3, TRMO, ARPC1A, IDH3G, DAZAP1, PTK7, RELA, UFC1, PIKFYVE, SETD2, SLC25A32, USPL1, PARP12, NIBAN3, KLF3, OR51I1, ACP2, ACBD6, PRKCH, CKB, VPS35, B4GALNT3, FAM131A, MSL2, COX17, HOXA7, TNXB, UBAC2, PAPOLA, GSN, AARSD1, EBPL, FGL1, C19orf25, HDAC10, PARP1, CHIC2, DHX8, LMO4, RAB30, RREB1, UCP3, F11, SGMS1, NLGN2, RABGGTA, KRT3, FGFR1OP2, NLRP3, ADAM19, PLEKHB1, CCDC90B, FNDC3A, RCE1, KLF11, GRHL1, LUZP1, SLC25A16, CYP1A2, ECH1, BCL6B, CAMLG, TRIM21, DUSP8, ST7, CD79B, TDRP, HAP1, GALM, PPP6C, TFR2, YBX1, LRRFIP2, PLCD3, MSRB1, TP53INP2, SORBS2, ARHGAP26, RNGTT, SMARCA5, CNDP2, SEMA4F, GRK2, NME1, INTS12, TAB2, SACM1L, SAMD4A, ETV6, UCK1, RPL35A, ADCY4, NALF2, A2M, USP28, NKAIN4, ACBD4, DDX46, EXOC1, HNRNPH3, ZFHX3, CNTFR, MIMS2, MCTP1, KRTAP4-2, PCLAF, PPP2R2A, AXIN2, SP140L, MSH3, MATN1, SYNRG, ARPC1B, CSNK1A1, CMBL, CARD6, KIF1B, GEMIN6, RND1, DEFB1, NDUFB1, FAM120AOS, CD276, CFAP69, SELENOH, ZC3H15, ZNF502, TOPORS, KANSL1L, ESR1, KPNA3, RFXANK, HSD17B11, SELENOK, SHROOM4, RHOG, CHRNA2, SRD5A2, CCL17, ETV1, ARHGAP6, HEBP1, KIAA0753, ZZZ3, SLAIN2, TCP11L2, SLIRP, ZNF561, CHMP6, ZNF200, CMPK2, SUMO2, KLF6, ARHGEF19, ERLIN1, STARD8, QSOX1, APOBR, MYOF, GTPBP10, SPTBN1, ZNF430, GADD45A, ATRN, ZHX3, MRPL51, CWF19L1, PPP1R14C, SIPA1L3, HACD4, SMIM12, CKMT1B, PFDN2, TXNDC17, ATG13, MRPL2, DNAH5, PROP1, KDM4C, AOX1, CTNNA1, SELENOI, CYP3A5, PDZD4, RPL10, GAS2L1, RANBP3, ARHGEF3, MFGE8, EPM2AIP1, OTUB1, GPC2, FBXO42, ZNF280A, IFNGR2, RPL7L1, S100A10, AOPEP, CCP110, PKN2, NOS1AP, MMP2, RRM2, THPO, DCLRE1C, VWF, MMP25, ARHGEF11, TMOD3, ZKSCAN4, HDHD2, ABHD16A, EIF4A3, RAB36, CRYZL1, TRIP4, TMEM258, PHACTR4, SLC6A17, PTPRE, PIGM, SH3PXD2A, ZBTB34, PTRH1, QTRT1, CLN3, CASP9, ATP6V0D2, PPP2R1A, NYX, LST1, EMC3, MAP3K6, ALAD, HMGN1, PTGES2, CPEB2, PSMD11, AK5, PABPN1, ITPR1, ZKSCAN3, BTN3A3, UBL7, STK38, EDEM2, STRN3, GPI, INO80C, LSM8, BAG5, MICAL1, NPAT, MTMR9, APLNR, RRBP1, AAR2, ARL4D, GNB4, ZNF615, CAPN5, MANBA, POLR2L, MEDAG, FARS2, NOL9, DGKZ, SLC38A1, HNRNPR, COX8A, CMC2, SRPK3, FZR1, PSMD12, POLR2C, CDKL3, MEGF9, RING1, ZNF766, LCE1E, CCT5, FGF1, RPS6, NOTCH4, TMEM59L, SUGP1, NSMCE3, RIMBP2, S100A7A, APC2, NIPSNAP1, LRRC52, SCRN2, PSMA3, NTRK3, GPR4, TMPO, ASB16, CA5B, HAGH, ADSS2, WDR4, CLBA1, TRIM7, TLK1, GSAP, CD70, PBX2, TBL1X, TNFRSF8, EEIG2, POLR3B, PIAS2, DCTN3, AEN, CISD2, AMHR2, ZNF207, CLIC1, ZNF75A, PDE5A, POU2F1, TM6SF2, ADORA1, TXNIP, TNK1, KCNK9, ATP6V1H, FTSJ3, SPPL2B, MVB12B, R3HDM1, HTATIP2, MRPL33, COX5B, PDE8A, VDAC2, HBE1, RCOR2, DNAJC19, SART1, ARL3, SDF4, NHP2, ZBTB20, LPAR3, DCAF10, KDM2A, DRC1, RMND1, HOXA4, UBE2L3, PSMC5, ERAP1, DNM2, COX11, C12orf57, RXRB, FOSL1, PITPNC1, PLEKHA1, FANCA, RPAP3, ATP9B, C8orf76, AGK, SCAF11, TRH, CYP4F2, HEXIM2, SMAD5, UBR3, ZCCHC2, ANKRD12, SLC25A44, SLC20A1, B3GALT4, CDCA3, ENG, IQSEC3, NOL11, CIDEB, RGS12, ZCWPW1, KIF1C, BIRC7, GNB5, SPTB, KLC4, NGLY1, ATXN3, GAST, SSBP1, AGBL4, ARRB1, ADGRB1, SLC22A12, IRF9, VIPR1, MEF2A, UPF1, COPS6, BTF3, PSMC3, OR3A3, LPP, FUT2, ETFB, ASH2L, MATK, PRRC1, LRCH4, CLIC5, CRACR2B, KMT2C, MAP3K19, ARHGAP19, DCTN1, RNF141, SPSB3, RACK1, TEPSIN, MAN2B1, TAPBPL, SMAD4, KSR1, C17orf67, PPP1R15A, MLPH, RPS6KA2, MRS2, MED19, DEGS2, LENG8, CRNKL1, ARMH3, DIPK1C, APOBEC3F, LSM7, HSPD1, RCOR3, TOB1, IL6ST, C3AR1, CAPG, IL10RA, LSM12, COL11A2, LRIG2, SESN2, LCN6, CD320, POGZ, ARL2BP, AKT3
Column: supp_3.1.119_FileS3.xls-bmd_gwas_network_metrics_081909-Unnamed_2
Caption: Supporting Information

Genes (7): PARP12, EPSTI1, ZCCHC2, TAP1, IFI35, LYSMD2, CMPK2
Column: 119.nxml--Gene
Caption: most negatively correlated (shaded dark green) in the turquoise module and the entire network (**Table 4**)  Genes comprising the turquoise sub-moduleIFI35TAP1EPSTI1CMPK2PARP12ZCCHC2LYSMD2LOC26010

Paper: PMC3538337
